Paper: PMC10734062
Gene lists read by software from the paper's tables and supplementary files (Rummagene). Names were converted to human gene symbols, whatever the organism studied; row order is not kept.

Column: 13287_2023_3601_MOESM4_ESM.xlsx-TS-CM_vs_WT-CM-Unnamed_5
Caption: for all the three classes of RNAs (Fig. 3B, D and F; Additional file **4**)  Additional file 4. Table S1. Differentially expressed mRNA
Genes (542): ABCC3, ABRA, ABTB3, ACAT2, ACSL5, ADAMTS13, ADAMTS17, ADD2, ADM, ADRA2C, ADRB1, AGXT2, AK1, ALG13, ALKBH1, ALOX5AP, ALX3, AMIGO1, AMN, ANG, ANKRD33B, ANKRD34A, ANO1, ANPEP, AOC2, AP1S2, APBB1IP, APLN, APLNR, APLP1, APOBEC3B, APOC1, APOC2, APOM, APOO, AQP5, AQP7, AREG, ARHGAP11B, ARHGEF37, ARL9, ARPC4-TTLL3, ARRB1, ARSD, ASAH1, ASB2, ASF1B, ASPHD2, ATAD2, ATG4A, ATP1B4, AUNIP, AVPR1A, BMERB1, BORCS8, BTD, C19orf33, C1S, C1orf115, C1orf116, C21orf58, C4BPB, C8orf88, CA4, CA5B, CACNA1H, CALCRL, CALY, CATSPER3, CAVIN4, CCDC60, CCDC68, CCL15, CCL27, CCNA1, CD302, CD93, CDA, CDH1, CDK16, CDKN1C, CDKN3, CES1, CFAP58, CGN, CHI3L1, CHST6, CISD1, CLDN19, CLDN5, CLEC4A, CLRN3, CLTRN, CMPK2, COA1, COBL, COL15A1, COLEC10, COQ10A, CPNE8, CRMP1, CRYGN, CSF3R, CSRNP1, CT55, CTAGE4, CTAGE9, CTHRC1, CTSF, CUBN, CXCL16, CXCL17, CXCL6, CXCR4, CYP51A1, DAND5, DCUN1D2, DEFB1, DHCR7, DIO1, DIO3, DLK2, DNAJB4, DNASE1L3, DPP4, DPYS, DPYSL3, EBP, ECM2, EGFR, ELAVL2, ELOVL4, EMC9, ENTPD3, EPB41L3, ERRFI1, ESM1, ETNK2, EXTL3, F11R, FABP1, FABP3, FADS2, FAIM2, FAM107B, FAM133A, FAM151A, FAM199X, FAM216A, FAM89A, FASN, FBXO6, FGA, FGB, FGF11, FGF2, FGF9, FGR, FLRT3, FLYWCH2, FMO1, FMO3, FMO4, FMO5, FOXF1, FOXO6, FREM1, FRMD5, G0S2, GADL1, GAL3ST1, GAL3ST3, GAPDHS, GBX2, GCKR, GEM, GEMIN4, GIMAP4, GIMAP7, GIMAP8, GIN1, GJB1, GLTPD2, GNAL, GNG3, GOLT1A, GPD1, GPER1, GPR158, GPR62, GRHL1, GRK6, GSDMD, GSTA1, GSTA2, GSTA5, GTSE1, GYG1, H1-5, H2AC12, H2AC13, H2AC4, H2BC11, H2BW2, H3C1, H3C11, H3C12, H3C6, H3C7, H3C8, H4C9, HAAO, HAND1, HAPLN4, HASPIN, HBEGF, HBG1, HBG2, HCAR2, HCAR3, HERC3, HMGCLL1, HMGCR, HMMR, HMOX1, HOOK3, HP, HPD, HPR, HPX, HRK, HSD17B11, HSD17B6, HSD17B7, HSPA4L, HSPB8, HYAL1, ICAM2, IDI1, IFI35, IFIH1, IFT38, IGDCC3, IGSF23, IL17B, IL17RE, IL1R2, IMPA1, INHA, INHBA, INKA2, INSIG1, ISG20, ISL1, ITGB2, JAM2, KCNH6, KCNIP2, KCNIP3, KCNJ18, KCNMB4, KCNQ1, KDELR3, KDM3A, KDM6A, KEL, KIF24, KIF25, KIF4A, KLHL4, KREMEN1, KRTAP21-1, KYNU, LAMB3, LAMC3, LAMP5, LAPTM5, LARGE1, LARP6, LASP1, LDB2, LEMD1, LGALS2, LGALS3, LGR6, LHFPL1, LIN9, LIPH, LOX, LPAR3, LRAT, LRG1, LRP12, LRRC73, LRTM1, LSS, LY75, LYPD1, MAB21L2, MAFB, MAN1A1, MAN1C1, MAN2A1, MAPK13, MEP1A, MESP1, MFN2, MFNG, MFSD6L, MIXL1, MMRN1, MOG, MRAS, MRC1, MRM1, MRPL35, MSMO1, MSMP, MST1, MT1X, MVD, MVK, MYBL1, MYLIP, MYO7A, NAALADL1, NAP1L3, NCAPG, NCEH1, NDUFAF4, NEU4, NFAM1, NKX2-3, NMB, NMNAT3, NPL, NPTXR, NR3C1, NTNG2, OAF, OAS1, OCLN, OLFM1, OSBP2, OSR1, OXCT1, OXT, PAQR4, PARM1, PC, PCOLCE, PCP4L1, PCSK9, PDE7A, PDGFD, PDIA5, PDLIM3, PDYN, PEBP4, PECAM1, PER3, PF4V1, PGAP4, PGK1, PHETA2, PHKA1, PIANP, PID1, PITPNC1, PITPNM3, PLA1A, PLA2G10, PLA2G1B, PLEKHA2, PLN, PLPPR2, PMAIP1, PNPLA3, POC1A, POFUT4, POLM, PON1, PPFIBP2, PPM1K, PRAP1, PRDM1, PRKAA2, PROM1, PRSS3, PSMD10, RAB3B, RAB3D, RAB9B, RARB, RASIP1, RBBP7, RBM47, RBP2, RBP4, RCCD1, RCL1, RDM1, REEP2, REPS2, RNASE4, RND1, RNF175, RRBP1, RTL9, S100A11, S100A14, SALL3, SAMD11, SCD5, SCN4B, SEC14L4, SEC24A, SEC61A2, SELENOP, SELP, SERPINA6, SERPINC1, SERPINF1, SH3KBP1, SH3TC1, SHISA2, SHISAL1, SIAE, SIX4, SLAIN1, SLC13A5, SLC16A14, SLC16A4, SLC22A7, SLC25A29, SLC25A47, SLC2A9, SLC35E4, SLC35F1, SLC39A11, SLC39A4, SLC3A1, SLC45A3, SLC46A1, SLC49A3, SLC4A4, SLC4A8, SLC51A, SLC5A11, SLCO4C1, SLMAP, SMPDL3A, SMTNL2, SNAPC1, SNX21, SNX22, SOAT2, SOCS1, SPC24, SPINK1, SPIRE2, SPMIP6, SPSB1, SSPN, SSR1, STAB1, STAB2, STARD6, STC2, STEAP1, STEAP1B, STRA6, SULT2A1, SUSD2, SVEP1, SYBU, SYCE3, SYNDIG1, TBC1D2, TCEAL1, TCIRG1, TCN2, TENM3, TENT5C, TESK2, TF, TFEC, TFF2, TFPI, TGFBR3, THAP2, THBS4, THSD4, TIFA, TIPE3, TJP3, TMEFF2, TMEM100, TMEM106A, TMEM120B, TMEM121, TMEM121B, TMEM125, TMEM151B, TMEM179, TMEM200A, TMEM207, TMEM63C, TMSB15B, TMT1A, TMT1B, TNC, TNS3, TOP1MT, TPST1, TRAK1, TRIM14, TRIM69, TRPC4, TTR, TXLNG, UBE2E2, UBE2T, UGT2B7, URAD, USP11, VAT1L, VEGFC, VPREB3, VWC2, WNT2, WWC2, YBX2, YIPF7, ZCCHC12, ZCCHC18, ZFAND2A, ZNF214, ZNF555, ZNF559-ZNF177, ZNF853, ZYG11A

Column: 13287_2023_3601_MOESM4_ESM.xlsx-TS-iPSC_vs_WT-iPSC-Unnamed_5
Caption: for all the three classes of RNAs (Fig. 3B, D and F; Additional file **4**)  Additional file 4. Table S1. Differentially expressed mRNA
Genes (35): ACTRT3, ADAMTS9, AP1S2, CHI3L2, CTPS2, CYP2F1, DACH1, ELFN2, ESRRB, FEZF2, FOLR1, FTHL17, FXYD3, GPM6B, IGFBP5, JCAD, KLHL14, MAPK10, MFNG, NAV1, NKD1, NOS1AP, NPTX1, PCDH17, PKD2L1, PLAAT2, RASA4, SHISA2, SIX6, SLC16A8, SMOC1, SPAG4, STS, TRIM49, ZFHX4

Column: 13287_2023_3601_MOESM6_ESM.xlsx-TS-CM_vs_WT-CM-Unnamed_13
Caption: F; Additional file 4: Table S1, Additional file 5: Table S2 and Additional file **6**  Additional file 6. Table S3. Differentially expressed circRNA
Genes (474): A2M, AAK1, ABCA7, ABCB9, ABCC1, ABLIM1, ACAT2, ACLY, ADAMTS6, AHSG, ALDOA, ALG13, ANKRD1, ANKS3, ANO8, ANPEP, ANXA2, AP1S2, APOA1, APOA2, APOB, APOC1, APOC3, APOE, APOO, AREG, ARHGAP10, ARNT2, ARRB1, ARRDC3, ARSD, ASAH1, ASB2, ASL, ATAD2, ATG4A, ATP2A1, ATP2A2, ATP5MK, B4GALNT4, B4GALT1, BCAT2, BCKDHA, BUB1, BUB1B, BZW2, C1S, C1orf115, C20orf96, CA14, CA5B, CACHD1, CACNA1H, CADPS2, CAMKMT, CARMIL1, CASP9, CCDC136, CCNA2, CCNB1, CCNB2, CCNF, CCSER2, CD200, CD46, CDC20, CDC25C, CDC6, CDCA8, CDH1, CDIN1, CDK16, CDK8, CDKN3, CENPH, CENPK, CENPM, CENPN, CHCHD6, CHN1, CHN2, CHURC1-FNTB, CKS2, CLK1, COL16A1, COQ10A, COX10, COX7B, CPED1, CPNE8, CST3, CTDSPL2, CTPS2, CTSA, CXCL16, CYFIP2, CYP51A1, DCBLD1, DCBLD2, DDX27, DENND5A, DENND5B, DEPDC1, DHCR24, DHCR7, DHRS3, DLGAP5, DMAC2, DMD, DNAAF5, DOCK5, DOT1L, DPP4, DPYSL3, DPYSL4, DTNB, DUSP22, E2F1, ECT2, EFR3B, EGFLAM, EGFR, ELMOD3, EMC9, EMSY, ENGASE, ENO2, ENTPD5, ERI3, ERRFI1, ETNK2, EXOC6B, EXTL3, FADS2, FAF1, FAM114A1, FAM216A, FANCA, FANCD2, FANCI, FASN, FBXO24, FBXO32, FBXO43, FBXW4, FGA, FKBP11, FKBP5, FLNB, FLNC, FNIP2, FOXM1, FREM1, GADD45B, GARNL3, GBE1, GCLM, GFPT1, GGT7, GINS2, GJC1, GNB5, GPC1, GPC3, GPSM2, GRK6, GYG1, GYS1, H1-3, H2AC14, H2BC11, H2BC12, HAAO, HAUS5, HAVCR1, HBE1, HECW2, HGD, HK2, HMGCR, HMGCS1, HP, HPD, HSD17B11, HSPG2, ICAM2, IDH3A, IDH3B, IDI1, IGF2, IGFBP6, INPP4B, INPP5A, INSIG1, INTS2, IQGAP2, IQSEC2, ITPR2, ITSN2, KCNMA1, KCP, KDELR3, KDM1A, KDM1B, KDM3A, KDM4B, KDM6A, KDR, KEL, KIF15, KIF22, KIF23, KIF2C, KIF4A, KITLG, KLHL24, KNSTRN, KNTC1, KRT81, KRT86, KYNU, L3MBTL1, LAMA3, LAMB1, LAMB3, LAPTM4B, LAPTM5, LARGE1, LARS2, LASP1, LDB2, LIN7B, LOX, LOXL3, LRPPRC, LRRC20, LRRC41, LSS, MAN1C1, MAN2A1, MAPKAPK3, MARK3, MASP1, MAST2, MCAM, MCF2L2, MCM3, MCM5, MCRIP2, MEGF8, MEIS3, MFN2, MIA2, MICAL2, MICAL3, MID2, MIMS1, MKRN1, MLEC, MND1, MPHOSPH9, MPP2, MRAS, MSMO1, MST1, MTCL1, MTCL2, MTERF3, MVD, MXRA7, MYBL2, MYO5A, NARS2, NCAPD2, NCAPG, NCAPH2, NCS1, NDE1, NKIRAS1, NSMCE2, NUSAP1, OBSL1, ODC1, OMA1, ORM2, OXCT1, PAM, PANK4, PANX2, PBX3, PC, PCCA, PCGF5, PCOLCE, PCSK5, PCSK6, PDE10A, PDE4D, PDE7A, PDE8A, PDHA1, PDIA5, PDK1, PDK3, PDPR, PDXDC1, PFKFB3, PFKFB4, PGAM1, PGK1, PHETA2, PHKA1, PIDD1, PIMREG, PIR, PLEKHA2, PLEKHG5, PLOD1, PLOD2, POLA1, POLE2, POLR1A, POLR3A, PON2, PPFIBP1, PPFIBP2, PPM1K, PPME1, PRC1, PRELID2, PREP, PREX2, PRIMPOL, PRKCA, PRODH2, PROM1, PRPS1, PRR14, PUS7, RAB3B, RACGAP1, RAD54B, RBBP7, RBM47, RBP4, RCOR2, REPS2, REV1, RFC5, RFX7, RHOT1, RIMS3, RLF, RNF138, RNF207, RNF213, RPA1, RRBP1, RTTN, S100A11, S100A14, SACK1D, SAMD11, SBF1, SCD, SDK1, SEC24A, SEC24D, SEC61A2, SELENOP, SERPINF1, SFT2D2, SIGIRR, SIMC1, SKA3, SLAIN1, SLC13A5, SLC27A2, SLC29A4, SLC2A9, SLC38A1, SLC39A5, SLC39A9, SLC47A1, SLC4A3, SLC4A4, SLC4A8, SLC5A3, SLC66A1, SLC6A8, SLC7A2, SLC9D1, SNX6, SPEG, SPIRE2, SPTBN1, SSH2, SSRP1, ST3GAL6, ST6GAL1, ST6GALNAC4, STAB1, STK3, STK33, STK39, STRA6, SYNM, TANC2, TBC1D8, TCIRG1, TEK, TELO2, TF, TFPI, TGFBR3, TGM2, THSD4, TIAM2, TICRR, TMEM120A, TMEM40, TMEM65, TMTC1, TMTC2, TNC, TNFRSF19, TNNI3, TNPO2, TNS3, TNS4, TOP2A, TOP6BL, TP53, TPM3, TPST1, TPTE, TPX2, TRAK1, TRAM1, TRPC1, TRPM4, TSEN15, TSEN2, TTBK2, TXLNG, TYMS, UAP1L1, UBA1, UBAC1, UBE2O, UBE2T, UBIAD1, UHRF1, UQCRC2, UQCRQ, USP11, UXS1, VTN, VWDE, VWF, WNT5B, XPO4, YEATS2, ZBTB25, ZBTB46, ZEB2, ZFAND2A, ZMYM3, ZMYND8, ZNF174, ZNF397, ZNF496, ZNF548, ZNRF3

Column: 13287_2023_3601_MOESM6_ESM.xlsx-TS-iPSC_vs_WT-iPSC-Unnamed_13
Caption: F; Additional file 4: Table S1, Additional file 5: Table S2 and Additional file **6**  Additional file 6. Table S3. Differentially expressed circRNA
Genes (31): ACVRL1, ADAMTS6, ARSL, CIT, COL12A1, CTPS2, CXCL16, DOCK2, EIF2S3, ENC1, FRAS1, GNG8, MAPK10, MARK3, MDH1B, NAV1, PCNX1, PDK3, POLA1, PRTG, PRXL2B, RBM19, ROBO2, SLC38A9, SMOC1, SPATS2L, SYAP1, SYNJ2, TNFSF9, UNC5C, ZFHX4
